Paper: PMC5128780
Source: Rummagene, which extracts columns of genes from supplementary tables. Genes are given as human symbols even where the study used another organism, and not in the table's order.

Column: vetreco-2016-000198.nxml--Amino_acid
Caption: the CPV-2/2a clade with an asparagine residue at position 426 of the VP2 gene (**Table 3**)  Variations in amino acid residues of the VP2 capsid protein sequence of Nigerian samples compared with the canine parvovirus type 2 (CPV-2a) reference strain EU659118ReferenceNG32NG33NG35NG36NG39NG40NG21NG22NG24NG25NG26NG27NG29NG37NG38
Genes (10): ABHD16A, ATP6V1G2, EHMT2, LY6G5C, LY6G6C, LY6G6D, LY6G6F, SLC44A4, VWA7, ZBTB12
